Paper: PMC4576995
Gene lists read by software from the paper's tables and supplementary files (Rummagene). Names were converted to human gene symbols, whatever the organism studied; row order is not kept.

Column: v1.xml-Table_1-Gene_name
Genes (14): GJC1 CFLAR CCL14 ARRDC3 EGR1 JUN SLCO2A1 GBP2 DOCK11 SERPINA3 RGS22 SLC20A1 SPRY4 CAPZA2
